Paper: PMC6712601
Source: Rummagene, which extracts columns of genes from supplementary tables. Genes are given as human symbols even where the study used another organism, and not in the table's order.

Column: 12906_2019_Article_2609.nxml--Gene_Symbol
Caption: cDNA microarray-based identification of MDM2 and CFLAR as genes responsible for ARE-mediated apoptosis in G36**1**  ROS and apoptosis related genes those differently regulated by ARE in G361 and HaCaT cellsPAWRMDM2HDAC2RIPK1CFLAR
Genes (5): CFLAR RIPK1 PAWR HDAC2 MDM2
